Gene lists read by software from the paper's tables and supplementary files (Rummagene). Names were converted to human gene symbols, whatever the organism studied; row order is not kept.

Genes (7): CD274, IFNB1, IFNA2, CXCL9, CXCL10, CXCL11, IFNA4
Column: 41467_2023_38784_MOESM10_ESM.xlsx-Figure_5-Unnamed_2

Genes (17): IFNA14, IFNA6, IFNA21, IFNA4, IFNA1, IFNA2, IFNA16, CXCL9, IFNA8, IFNA5, IFNA17, CXCL10, IFNA7, IFNB1, CD274, IFNA10, CXCL11
Column: 41467_2023_38784_MOESM10_ESM.xlsx-Figure_5-Unnamed_15; 41467_2023_38784_MOESM10_ESM.xlsx-Figure_5-Unnamed_22

Paper: PMC10220035
